Gene lists read by software from the paper's tables and supplementary files (Rummagene). Names were converted to human gene symbols, whatever the organism studied; row order is not kept.

Genes (50): CCL1, CCL11, CCL13, CCL15, CCL19, CCL2, CCL20, CCL21, CCL22, CCL23, CCL24, CCL25, CCL26, CCL3, CCL7, CCL8, CSF2, CX3CL1, CXCL1, CXCL10, CXCL11, CXCL12, CXCL13, CXCL16, CXCL2, CXCL5, CXCL8, CXCL9, IFNL1, IFNL2, IL10, IL11, IL16, IL19, IL20, IL22, IL26, IL27, IL32, IL34, IL4, IL6, MIF, MMP1, MMP2, TNF, TNFSF12, TNFSF13B, TNFSF14, TSLP
Column: fimmu-15-1343892.nxml-Table_2-Unnamed_0

Genes (50): CCL1, CCL11, CCL13, CCL15, CCL19, CCL2, CCL20, CCL21, CCL22, CCL23, CCL24, CCL25, CCL26, CCL3, CCL7, CCL8, CSF2, CX3CL1, CXCL1, CXCL10, CXCL11, CXCL12, CXCL13, CXCL16, CXCL2, CXCL5, CXCL8, CXCL9, IFNL1, IL10, IL11, IL16, IL19, IL1B, IL20, IL22, IL26, IL27, IL32, IL34, IL4, IL6, MIF, MMP1, MMP2, TNF, TNFSF12, TNFSF13B, TNFSF14, TSLP
Column: Table_1.docx-0-Unnamed_0

Paper: PMC10885800
